Gene lists read by software from the paper's tables and supplementary files (Rummagene). Names were converted to human gene symbols, whatever the organism studied; row order is not kept.

Genes (20): A1BG, A2M, AFP, AHSG, ALB, APCS, APOA1, APOB, APOE, C3, CLU, ESRRB, HBB, HPX, PROC, RAB1A, SPTA1, TF, TTR, VCL
Column: ao3c07098.nxml-Table_1-gene_symbol

Genes (20): ALB, ANK1, ANXA5, APOA1, APOA2, APOA4, CLU, EPB41, HBA1, HBB, HBD, HP, MYH9, RAB27B, SERPINA4, SERPINC1, SLC2A3, SPTA1, SPTB, VASP
Column: ao3c07098.nxml-Table_2-protein

Genes (47): AGT, ANXA5, ARRB1, AXL, BMP1, CD36, COL5A2, F10, F13A1, F13B, F2, F5, FBLN1, FGA, FGB, FGG, GP6, HABP2, HRG, ITGA2B, ITGA3, ITGAV, ITGB1, ITGB3, KNG1, KRT18, MCTS1, MMRN1, PDIA6, PEBP1, PIK3CB, PIP4K2A, PLG, POFUT2, PRKACA, PRKG1, PROZ, PSMA3, PTGS1, PTPRJ, SERPINA1, SERPINA5, SERPINB6, SERPINC1, SERPIND1, SPARC, TBXAS1
Column: ao3c07098_si_002.xlsx-Thrombosis-proID

Genes (123): ABCC1, ABHD12, ADIPOQ, AEBP1, ALOX5, ANXA1, APP, ARG1, ATRN, AZU1, BCL2, BCL2L1, C1QBP, C3, C4A, C4B, C5, CARM1, CD14, CD36, CD44, CD5L, CHUK, CLPB, CPN1, DAB2IP, DAGLB, DDRGK1, DDX1, DDX21, DDX3X, DHX36, DHX9, EPRS1, ERBIN, F2, FABP5, FAP, FCER1G, FGR, FHIP2B, GAPDH, GC, GNA12, HBB, HK1, HLA-G, HMGB1, HMGB2, HSP90AA1, HSPA8, IFI35, IKBKB, ITCH, ITIH4, KNG1, KRT16, LGALS3, LPCAT2, LTA4H, LTC4S, LTF, LXN, LYN, LYST, MAP2K7, MAP3K5, MAPK14, MAPKAPK2, MMP2, MXRA5, MYLK, MYO18A, NFKB1, NFX1, NMI, PADI4, PARK7, PARP9, PECAM1, PHB1, PHB2, PIN1, PLA2G4A, PLD3, PLG, PLPP1, PPIA, PRMT5, PRXL2A, PSMB8, PTGR1, PTGS1, QRICH1, RARRES2, RARS1, RELA, RIGI, RIPK1, RO60, ROCK1, RPL13A, RTN4, S100A12, S100A8, S100A9, SAMHD1, SERPINA5, SERPINB1, SGPL1, SLC15A4, SLC75A1, SRC, STAT3, STUB1, SYK, SYNCRIP, TBK1, THBS4, TNFAIP2, UBE2N, UFL1, WDFY1
Column: ao3c07098_si_002.xlsx-Inflammation-proID

Genes (25): ANXA5, APOH, APPL2, C1QBP, F11, F12, F9, FGA, FGB, FGG, HABP2, HRG, KNG1, LYPLA1, MCFD2, PCYT2, PROC, PROS1, PROZ, SERPINA1, SERPINA10, SERPINA5, SERPINC1, SERPING1, VWF
Column: ao3c07098_si_002.xlsx-Coagulation-proID

Genes (56): AHSP, ALOX12, APP, ARMCX3, BAG6, BIN1, C3, C4A, C4B, CD9, CLU, CRYAB, DAAM2, DMTN, DNAJB2, DNAJB6, DST, ENTPD1, ESAM, FGA, FGB, FGG, HSPA4L, HSPH1, IGSF8, IPO9, ITGA2B, ITGB3, ITM2B, KNG1, KTN1, LRP8, MAP1S, MERTK, P2RY1, P4HB, PDIA6, PFN1, PHLDB2, PIK3CB, PPIA, PRKACA, PRKCD, PTGIS, PTGS1, RASGRP2, RHOA, SGPL1, SIRT2, SPAG9, TBXAS1, TGM2, TIMM9, TOLLIP, VASP, ZFYVE16
Column: ao3c07098_si_002.xlsx-Aggregation-proID

Genes (69): AGT, AKT1, AKT2, ALOX12, ANO6, AXL, CBL, CD47, CD9, CDC50A, DMTN, ENTPD1, F11R, FCER1G, FERMT3, FGA, FGB, FGG, FLNA, GP1BA, GP1BB, GP5, GP6, GP9, GPX1, GPX4, HMGB1, INPP5D, ITGA2, ITGA2B, ITGA6, ITGB3, LCAT, LIPE, LPCAT1, LPCAT2, LRP8, LYN, MERTK, MMRN1, NCEH1, P2RY1, PAFAH1B1, PAFAH1B2, PAFAH1B3, PDIA6, PIK3CB, PLEK, PLPP1, PPBP, PPIA, PRKACA, PRKCD, PRKG1, PTGIS, PTGS1, PTPRJ, RASGRP2, RHOA, SEPTIN5, SEPTIN8, SERPINA1, SYK, TBXAS1, TGM2, VAMP8, VASP, VWF, WDR1
Column: ao3c07098_si_002.xlsx-Platelet-proID

Genes (40): AGO2, AGO3, C1QA, C1QB, C1QBP, C1QC, C1R, C1S, C2, C3, C4A, C4B, C4BPA, C4BPB, C5, CD59, CD9, CFB, CFH, CFHR2, CFHR5, CFI, CLU, COLEC11, CTSG, DHX9, FCN1, FCN2, FCN3, ITGAM, ITGB2, MASP1, MASP2, PLG, PUF60, SERPING1, SYNCRIP, TPP2, TXNDC5, VTN
Column: ao3c07098_si_002.xlsx-Complement-proID

Genes (24): ALOX12, CD9, DMTN, ENTPD1, FGA, FGB, FGG, ITGA2B, ITGB3, LRP8, MERTK, P2RY1, PDIA6, PIK3CB, PPIA, PRKACA, PRKCD, PTGIS, PTGS1, RASGRP2, RHOA, TBXAS1, TGM2, VASP
Column: ao3c07098_si_002.xlsx-aggrPlat-proID

Genes (5): FGA, FGB, FGG, SERPINA1, VWF
Column: ao3c07098_si_002.xlsx-coagPlat-proID

Genes (8): C1QBP, C3, C4A, C4B, C5, DHX9, PLG, SYNCRIP
Column: ao3c07098_si_002.xlsx-compInf-proID

Genes (10): FGA, FGB, FGG, ITGA2B, ITGB3, PDIA6, PIK3CB, PRKACA, PTGS1, TBXAS1
Column: ao3c07098_si_002.xlsx-platThroAgg-proID

Genes (11): FGA, FGB, FGG, ITGA2B, ITGB3, KNG1, PDIA6, PIK3CB, PRKACA, PTGS1, TBXAS1
Column: ao3c07098_si_002.xlsx-thromAgg-proID

Genes (7): CIB1, ENPP4, F2RL3, MPL, PTGS2, SERPINE2, TBXA2R
Column: ao3c07098_si_003.xlsx-Thrombosis-proID

Genes (30): AIMP1, C5AR1, CD81, CPVL, CYP27A1, EIF2AK2, GSDMD, HCK, HPSE, IFI16, IL18, ITGAX, LPCAT3, LRRC25, PIK3CD, PLA2G2A, PLGRKT, PRKCQ, PTGS2, PTPN22, PYCARD, SELP, SHARPIN, STEAP4, THEMIS2, TLR3, TRIM21, TRIM5, TSKU, UBE2V1
Column: ao3c07098_si_003.xlsx-Inflammation-proID

Genes (13): CEACAM1, CIB1, CLEC1B, ENPP4, FADD, HPGDS, IFT27, IRAG1, LSS, MPIG6B, PTGDS, TBXA2R, TOR1A
Column: ao3c07098_si_003.xlsx-Aggregation-proID

Genes (17): CD84, CEACAM1, CIB1, CLEC1B, ENPP4, F2RL3, HPGDS, IRAG1, JAM3, MPIG6B, MPL, PLA2G2A, PRKCQ, PTGDS, SELP, SLFN14, TBXA2R
Column: ao3c07098_si_003.xlsx-Platelet-proID

Genes (9): CEACAM1, CIB1, CLEC1B, ENPP4, HPGDS, IRAG1, MPIG6B, PTGDS, TBXA2R
Column: ao3c07098_si_003.xlsx-aggrPlat-proID

Genes (269): A2M, ABI3BP, ACAN, ADAM10, ADAMTSL1, ADAMTSL4, ADIPOQ, AEBP1, AGRN, AGT, AMBP, ANGPTL2, ANGPTL3, ANGPTL6, ANXA1, ANXA11, ANXA2, ANXA3, ANXA4, ANXA5, ANXA6, ANXA7, ASPN, BDNF, BGN, BMP1, BMP3, C17orf58, C1QA, C1QB, C1QC, C1QTNF2, C1QTNF3, C1QTNF7, CCL18, CCL5, CD109, CHAD, CHRDL1, CILP, CLC, CLEC11A, CLEC1B, CLEC3B, COCH, COL12A1, COL14A1, COL15A1, COL16A1, COL18A1, COL1A1, COL1A2, COL28A1, COL2A1, COL3A1, COL4A1, COL4A2, COL5A2, COL6A1, COL6A2, COL6A3, COL6A6, COL8A1, COL8A2, COLEC10, COLEC11, COLEC12, COMP, CPN2, CRLF1, CRLF3, CSPG4, CSTA, CSTB, CTSA, CTSC, CTSD, CTSF, CTSG, CTSZ, DCN, DPT, ECM1, EDIL3, EFEMP1, EFEMP2, ELN, EMILIN1, EMILIN2, F10, F12, F13A1, F13B, F2, F9, FBLN1, FBLN2, FBLN5, FBN1, FCN1, FCN2, FCN3, FGA, FGB, FGF2, FGF7, FGG, FGL1, FGL2, FLG, FLG2, FMOD, FN1, FRZB, GDF10, GPC4, GPC6, HABP2, HAPLN3, HCFC1, HGFAC, HMCN1, HMCN2, HPSE, HPX, HRG, HRNR, HSPG2, HTRA1, HYAL1, IGFALS, IGFBP3, IGSF10, IL16, IL17D, IL18, INHBC, ITIH1, ITIH2, ITIH3, ITIH4, ITIH5, ITLN1, KNG1, LAMA2, LAMA3, LAMA4, LAMA5, LAMB1, LAMB2, LAMB3, LAMC1, LGALS1, LGALS3, LGALS8, LGI4, LMAN1, LOX, LPA, LRG1, LTBP1, LUM, MASP1, MASP2, MATN2, MFAP4, MFGE8, MGP, MMP11, MMP12, MMP14, MMP2, MMP23B, MMP28, MMP3, MMP8, MMP9, MMRN1, MMRN2, MST1, MXRA5, NID1, NID2, NPNT, OGN, OIT3, OMD, P4HA1, P4HA2, PAPLN, PCOLCE, PCOLCE2, PLG, PLOD1, PLOD3, PLXDC2, PLXNA2, PLXNA4, PLXNB2, PODN, POSTN, PPBP, PRELP, PRG2, PRG4, PXDN, PZP, S100A10, S100A11, S100A12, S100A13, S100A16, S100A4, S100A6, S100A8, S100A9, S100P, SCUBE3, SDC2, SERPINA1, SERPINA10, SERPINA11, SERPINA12, SERPINA2, SERPINA3, SERPINA4, SERPINA5, SERPINA6, SERPINA7, SERPINB1, SERPINB2, SERPINB3, SERPINB6, SERPINB9, SERPINC1, SERPIND1, SERPINE1, SERPINE2, SERPINF1, SERPINF2, SERPING1, SERPINH1, SFRP2, SLIT3, SPARC, SPARCL1, SRPX, SRPX2, TGFB1, TGFBI, TGM2, THBS1, THBS2, THBS3, THBS4, THSD4, TIMP1, TIMP2, TIMP3, TINAGL1, TNC, TNFSF13, TNXB, TSKU, VCAN, VIT, VTN, VWA1, VWF
Column: ao3c07098_si_004.xlsx-4_Merged_Matrisome_with_Human-Gene_Symbol

Genes (350): A2M, ABI3BP, ACAN, ADAM10, ADAM15, ADAM17, ADAM22, ADAM23, ADAM33, ADAM9, ADAMTS13, ADAMTS15, ADAMTS17, ADAMTS2, ADAMTS5, ADAMTS8, ADAMTSL2, ADAMTSL4, ADIPOQ, AEBP1, AGRN, AGT, AMBP, ANGPT1, ANGPTL1, ANGPTL2, ANGPTL3, ANGPTL5, ANGPTL6, ANXA1, ANXA11, ANXA2, ANXA3, ANXA4, ANXA5, ANXA6, ANXA7, ANXA8, ASPN, BGN, BMP1, C17orf58, C1QA, C1QB, C1QC, C1QTNF1, C1QTNF2, C1QTNF3, C1QTNF5, C1QTNF7, CCL5, CD109, CHAD, CHRDL1, CILP, CLC, CLEC11A, CLEC3B, COCH, COL11A1, COL12A1, COL14A1, COL15A1, COL18A1, COL1A1, COL1A2, COL21A1, COL2A1, COL3A1, COL4A1, COL4A2, COL5A1, COL5A2, COL5A3, COL6A1, COL6A2, COL6A3, COL6A5, COL6A6, COL8A1, COL8A2, COLEC10, COLEC11, COLEC12, COMP, CPN2, CRELD1, CRISPLD2, CRLF3, CSPG4, CST3, CSTA, CSTB, CTHRC1, CTSA, CTSB, CTSD, CTSG, CTSK, CTSL, CXCL5, DCN, DPT, ECM1, ECM2, EFEMP1, EFEMP2, EGLN1, EMILIN1, EMILIN2, EMILIN3, F10, F12, F13A1, F13B, F2, F7, F9, FAM20B, FBLN1, FBLN2, FBLN5, FBLN7, FBN1, FBN2, FBN3, FCN1, FCN2, FCN3, FGA, FGB, FGF2, FGG, FGL1, FGL2, FLG, FLG2, FMOD, FN1, FNDC1, FREM2, FRZB, FSTL1, GAS6, GDF15, GDF5, GPC1, GPC4, GPC6, HABP2, HAPLN1, HAPLN3, HCFC1, HCFC2, HGFAC, HMCN1, HMCN2, HPX, HRG, HSPG2, HTRA1, HTRA3, HYAL1, IGFALS, IGFBP1, IGFBP2, IGFBP3, IGFBP6, IGSF10, IL16, INHBA, INHBC, ITIH1, ITIH2, ITIH3, ITIH4, ITIH5, KERA, KNG1, LAMA1, LAMA2, LAMA3, LAMA4, LAMA5, LAMB1, LAMB2, LAMC1, LGALS1, LGALS3, LGI2, LGI4, LMAN1, LOX, LOXL1, LOXL2, LPA, LRG1, LTBP1, LTBP2, LTBP4, LUM, MASP1, MASP2, MATN2, MATN3, MATN4, MBL2, MEGF8, MFAP1, MFAP4, MFAP5, MFGE8, MGP, MMP11, MMP14, MMP16, MMP19, MMP2, MMP27, MMP3, MMP8, MMP9, MMRN1, MMRN2, MUC16, MXRA5, NELL2, NGLY1, NID1, NID2, NTN1, NTN4, OGN, OMD, OVGP1, P4HA1, P4HA2, P4HTM, PCOLCE, PCSK5, PCSK6, PDGFC, PF4, PLAT, PLG, PLOD1, PLOD2, PLOD3, PLXDC1, PLXDC2, PLXNA1, PLXNA2, PLXNA3, PLXNA4, PLXNB1, PLXNB2, PLXNC1, PLXND1, PODN, POSTN, PPBP, PRELP, PRG4, PXDN, PXDNL, PZP, RELN, S100A1, S100A10, S100A11, S100A12, S100A13, S100A14, S100A16, S100A4, S100A6, S100A7, S100A8, S100A9, S100B, S100G, S100P, SDC1, SDC2, SEMA3C, SEMA4C, SERPINA1, SERPINA10, SERPINA2, SERPINA3, SERPINA4, SERPINA5, SERPINA6, SERPINA7, SERPINB1, SERPINB10, SERPINB12, SERPINB2, SERPINB3, SERPINB6, SERPINB7, SERPINC1, SERPIND1, SERPINE1, SERPINF1, SERPINF2, SERPING1, SERPINH1, SERPINI2, SFRP1, SFRP4, SLIT2, SLIT3, SMOC1, SMOC2, SPARC, SPARCL1, SPON1, SPP1, SRPX, SRPX2, SVEP1, TECTA, TGFB1, TGFB2, TGFB3, TGFBI, TGM1, TGM2, THBS1, THBS2, THBS3, THBS4, THSD4, TIMP1, TIMP3, TINAGL1, TLL1, TNC, TNFAIP6, TNXB, VCAN, VEGFA, VTN, VWF, WIF1, WNT11, WNT2B, WNT9B, ZFP91
Column: ao3c07098_si_004.xlsx-5_Merged_Matrisome_with_Pig-Gene_Symbol

Genes (771): A1BG, A2M, ABCC1, ACAT2, ACLY, ACP1, ACSL4, ACTR1B, ACTR2, ACTR3, ADAM10, ADARB1, ADD1, ADD2, ADH5, ADISSP, ADK, ADSL, AFM, AGO2, AGT, AHCY, AHSG, AHSP, AK1, AK2, AKR7A2, ALAD, ALB, ALDH16A1, ALDH1A1, ALDH9A1, ALDOA, ALOX12, ANGPTL3, ANGPTL6, ANK1, ANP32A, ANP32E, ANPEP, ANXA1, ANXA2, ANXA3, AP1M1, AP4S1, APCS, APEH, APMAP, APOA1, APOA2, APOA4, APOB, APOC1, APOC2, APOC3, APOC4, APOD, APOE, APOF, APOH, APOL1, APOM, APRT, ARG1, ARHGAP15, ARHGAP35, ARHGDIA, ARHGDIB, ARPC1B, ARPC2, ARPC3, ARPC5, ASAP1, ATG3, ATG7, ATIC, ATP2A3, ATP2C2, ATP6AP2, ATP6V0D1, ATP6V1C1, ATP8A1, ATP9A, ATRN, AUH, AZGP1, AZU1, B2M, B3GAT3, BASP1, BCHE, BIN2, BLMH, BLVRA, BLVRB, BMP1, BPGM, BRCA2, BRK1, BROX, BST1, BTD, BTK, C1QA, C1QB, C1R, C1RL, C1S, C2, C3, C4A, C4B, C4BPA, C4BPB, C5, C6, C7, C8A, C8B, C8G, CA1, CA2, CA3, CALR, CAMP, CAND1, CAP1, CAPG, CAPN1, CAPN7, CAPZA1, CARHSP1, CARM1, CASP3, CASP6, CAST, CAT, CAVIN2, CBR1, CCL5, CCS, CCT2, CCT3, CCT5, CCT6A, CCT7, CCT8, CD14, CD36, CD44, CD5L, CD9, CDK2, CERS2, CETP, CFB, CFD, CFH, CFHR2, CFHR5, CFI, CFL1, CHD3, CLC, CLEC11A, CLEC3B, CLIC1, CLPX, CLU, CMBL, CMIP, CMPK1, CNDP1, CNN2, CNRIP1, COASY, COLEC10, COLEC11, COPG1, COPG2, COPS3, COPS4, COPS6, CORO7, COTL1, CP, CPB2, CPN1, CPN2, CPNE2, CPNE3, CPOX, CRISP3, CRLF3, CRTAC1, CRYBG1, CS, CSE1L, CSK, CTBS, CTSD, CUL2, CYB5R3, CYRIB, DBH, DCPS, DEK, DERA, DIAPH1, DLD, DMTN, DNAJA4, DNAJB1, DNAJB11, DNAJB2, DNAJC13, DNPH1, DOCK2, DOCK5, DOCK9, DOK2, DPP3, ECM1, EEF1G, EFEMP1, EHD1, EHD3, EIF2S2, EIF4A1, EIF5A, ENDOD1, ENO1, ENO2, EPB41, EPB42, EPS15, EPX, ERBIN, ESAM, ESD, ETF1, ETFB, F10, F11, F11R, F13A1, F13B, F2, F5, F8, F9, FAF1, FAH, FASN, FBL, FBLN2, FBXO7, FCN1, FCN2, FCN3, FDPS, FERMT3, FETUB, FGA, FGB, FGG, FGL1, FH, FHIP2A, FKBP1A, FLOT2, FMNL1, FN1, FN3K, FSCN1, FTL, G6PD, GABARAPL2, GAK, GALNT2, GAPDH, GAPVD1, GARS1, GBE1, GC, GCA, GCLC, GCLM, GDI1, GDI2, GFUS, GGH, GLO1, GLRX3, GLS, GMFB, GMFG, GMPPB, GMPR, GNA13, GNAI1, GNAQ, GNAZ, GNPAT, GOLIM4, GOT1, GP1BA, GP1BB, GP5, GP9, GPD2, GPI, GPX1, GPX3, GRAP2, GRB2, GRHPR, GSN, GSPT1, GSR, GSTO1, GSTP1, GUK1, H1-4, HABP2, HAGH, HBA1, HBB, HBD, HBQ1, HDHD2, HEBP1, HGFAC, HIF1AN, HINT1, HK1, HMBS, HMGB1, HMGB2, HNRNPA1, HP, HP1BP3, HPCAL1, HPR, HPRT1, HPX, HRG, HSPA4, HSPA5, HSPA8, HSPD1, HTATIP2, HTRA1, ICAM1, ICAM2, IDH2, IGFALS, IGFBP3, IKBKB, IL1RAP, INF2, INHBC, INPP5D, INPPL1, INSR, IPO7, IQGAP2, ISOC1, ITGA2, ITGA2B, ITGA6, ITGB1, ITGB3, ITIH1, ITIH2, ITIH3, ITIH4, ITM2B, ITPR2, IVD, KALRN, KLKB1, KNG1, KPNB1, KRT10, KRT17, KRT2, LAMB2, LAMP2, LAP3, LASP1, LBP, LCAT, LCN2, LCP1, LCP2, LDHA, LDHB, LECT2, LGALSL, LIMS1, LNPK, LOC102724971, LPA, LPL, LRBA, LRG1, LRP1, LTF, LUM, LXN, LYN, MANF, MAP2K1, MAP2K2, MAPK14, MAPKAPK2, MAPRE1, MAPRE2, MARCKS, MASP1, MASP2, MDH1, MIEN1, MMP3, MMP8, MMP9, MMRN1, MNDA, MPO, MPP1, MPST, MSN, MTAP, MTHFD1, MTOR, MTPN, MVP, MYCBP, MYCBP2, MYH10, MYH14, MYH9, MYL4, MYO1F, NAMPT, NANS, NAP1L1, NAPA, NAPG, NCF2, NCF4, NCK2, NEK9, NFX1, NHERF1, NME1, NME2, NMT1, NOVA2, NPEPPS, NPHP3, NSF, NT5C2, NT5C3A, NUP155, NUTF2, OAF, OGN, OMD, OPA1, ORM1, ORM2, OSTF1, OXCT1, OXSR1, P4HB, PA2G4, PADI4, PAFAH1B1, PAFAH1B2, PAFAH1B3, PAICS, PAK2, PANX1, PARK7, PARVB, PCMT1, PCOLCE, PDCD10, PDCD6IP, PDE5A, PDIA3, PDIA5, PDLIM1, PDZD8, PEBP1, PECAM1, PEPD, PFAS, PFKL, PFN1, PGAM1, PGD, PGK1, PGLYRP2, PGM2, PGM2L1, PHB2, PHPT1, PIN1, PIN4, PIP4K2A, PITHD1, PITPNA, PITPNB, PKLR, PKM, PLCG2, PLEK, PLG, PLIN3, PLTP, PMM2, PNP, PON1, PON3, PPA1, PPBP, PPIA, PPIB, PPIF, PPM1A, PPP1CA, PPP1CC, PPP2R1B, PPP6R1, PPP6R3, PRCP, PRDX1, PRDX2, PRDX6, PREP, PREX1, PRG4, PRKAR1A, PRKCB, PRKCD, PRMT5, PROC, PROS1, PRPSAP2, PRUNE1, PSMA1, PSMA2, PSMA3, PSMA4, PSMA5, PSMA7, PSMB1, PSMB4, PSMB6, PSMB7, PSMC1, PSMC2, PSMC3, PSMC4, PSMC6, PSMD1, PSMD10, PSMD2, PSMD9, PSME1, PSME2, PSTPIP2, PTGS1, PTPA, PTPN1, PTPN11, PTPN12, PTPN6, PTPRC, PTPRF, PTPRJ, PVR, PYGL, QSOX1, RAB14, RAB15, RAB1A, RAB1B, RAB27B, RAB31, RAB32, RAB38, RAB6B, RAB7A, RAC2, RAN, RANBP1, RAP1B, RASA1, RASA3, RASGRP2, RBP4, RDX, RHEB, RIC8A, RMC1, RNH1, ROCK1, RPL21, RPL23A, RPL35, RPL5, RPLP2, RPS13, RPS19, RPS2, RPS7, RRAS, RSU1, RTCA, RUFY1, RUVBL1, S100A12, S100A4, S100A8, S100P, SARS1, SCFD1, SCRIB, SEC14L4, SELENBP1, SELENOP, SELL, SEPTIN7, SERPINA1, SERPINA10, SERPINA3, SERPINA4, SERPINA5, SERPINA6, SERPINA7, SERPINB1, SERPINC1, SERPIND1, SERPINE1, SERPINF1, SERPINF2, SERPING1, SERPINH1, SH3BGRL, SH3BGRL2, SH3BGRL3, SH3GLB1, SHBG, SKAP2, SLC25A1, SLC25A12, SLC25A13, SLC25A24, SLC2A1, SLC38A6, SLC4A1, SLMAP, SMC1A, SNCA, SNX12, SOD1, SOD2, SPARC, SPARCL1, SPP2, SPTA1, SPTB, SRI, SSB, STAMBP, STIM1, STIP1, STK10, STK26, STK38, STK4, STMN1, STMN2, STOM, STON2, STX11, STX7, STXBP2, SYK, TAGLN2, TALDO1, TANGO2, TAOK3, TBCA, TBCE, TBL1XR1, TCP1, TF, TGFB1, THBS1, THG1L, THOP1, TIMP1, TKT, TLN1, TM9SF1, TMED8, TMED9, TMEM43, TPI1, TPM1, TPM3, TPM4, TPP1, TRIM25, TSG101, TST, TTLL12, TTR, TUBA4A, TUBA8, TUBB1, TUBGCP3, TWF2, TXN, TXNL1, UBA1, UBAC1, UBASH3B, UBE2L3, UBE2O, UBR4, UBXN1, UCHL5, UGDH, UGT8, UNC13D, UQCRB, UROD, UROS, USO1, USP14, USP15, USP24, USP5, VAPA, VAPB, VASN, VASP, VAV1, VCP, VNN1, VNN2, VPS13A, VPS16, VPS51, VTN, VWF, WDR1, XPO1, XPO4, XPO7, YARS1, YBX1, YOD1, YWHAZ, ZZEF1
Column: ao3c07098_si_004.xlsx-10_Figure_4a_Venndiagram_areas-Intersection

Genes (606): AAK1, AAMDC, ABCA6, ABCB10, ABCB6, ABCB9, ABCC3, ABCC4, ABHD11, ABHD14B, ABHD16A, ACADL, ACOT1, ACOX1, ACSL1, ACSS1, ACTA1, ACTN3, ACYP1, ADAMTSL1, ADAMTSL4, ADCY2, ADCY6, ADGRG3, AFG3L2, AGPS, AHSA1, AIFM2, AIMP2, ALDOC, ALG1, ALOX5, ALOX5AP, AMOT, AMPD2, AMPD3, ANG, ANKRD28, ANO6, ANTXRL, ANXA5, AP5Z1, APOBR, APP, APPL2, ARCN1, ARHGAP18, ARHGAP4, ARHGAP45, ARHGAP9, ARPC4, ARR3, ARRB1, ASAH1, ASCC3, ASMTL, ATE1, ATG4A, ATG9A, ATMIN, ATP2A1, ATP2C1, ATP5IF1, ATP5ME, ATP5PB, ATP5PD, ATP5PF, ATP5PO, ATP6V0A2, ATP6V1B2, ATP6V1D, ATP6V1G1, BDNF, BID, BKGD, BMP3, BNIP2, BOLA2, BPI, BSG, C19orf33, C1QBP, C1QC, C5AR1, C9orf40, CA13, CA4, CACNA1E, CACNA1H, CALML3, CAPZB, CCDC146, CCDC40, CCL18, CD101, CD47, CD63, CD84, CDA, CDC42, CDC50A, CDK3, CDO1, CDS2, CDV3, CEACAM8, CEP131, CEP290, CEPT1, CIB1, CISD2, CLCN7, CLEC1B, CLINT1, CLNS1A, CLTA, CLTB, CMTM5, COCH, COL8A1, COMMD1, COPS2, COPS5, COQ10B, COQ8A, CORO1A, CORO1B, COX5A, COX5B, COX6A1, COX6B1, CPNE1, CRKL, CROCC, CRYM, CSNK1A1, CSNK2B, CSRP1, CSTA, CSTB, CTPS1, CTPS2, CTSA, CTSC, CTSG, CYB5B, CYBA, CYBB, CYBC1, CYBRD1, CYCS, CYTH1, DAAM1, DAD1, DBNL, DCUN1D1, DDB1, DDI2, DDRGK1, DDT, DECR1, DENR, DGAT1, DGKA, DHFR2, DHRS11, DHRS7, DIAPH3, DIPK2A, DKC1, DNAJA3, DNAJC5, DNAJC9, DNM1L, DOCK8, DOK3, DPP9, DTYMK, DUSP3, DYRK3, EFEMP2, EIF2AK2, EIF6, ENOSF1, ENPP4, ENTPD5, ERLIN2, ERP29, ESYT1, F2RL3, FABP5, FADD, FAM114A2, FAM120A, FBLN5, FCER1G, FGD3, FGR, FN3KRP, FTH1, GALK1, GALK2, GART, GET3, GGACT, GGCT, GLOD4, GLRX, GMDS, GMPPA, GMPR2, GNAI3, GNG5, GNL1, GP6, GPR84, GPX7, GSDMD, GSK3B, GSS, GSTK1, GTPBP2, GUSB, GYPA, GYPC, H1-0, H1-10, H1-2, H1-3, H1-5, H2AC21, H2AX, H4C1, HACD4, HADH, HBM, HBS1L, HBZ, HCLS1, HCST, HDGF, HDHD3, HEBP2, HINT2, HLA-A, HLA-B, HMGN1, HMGN2, HNRNPC, HPSE, HSD17B11, HSD17B12, HSP90AA1, HSPE1, HYAL1, ICAM3, IDH1, IDH3G, IGLL5, IL18, IMPDH1, INPP4A, ISCA1, ISG20, ITGAM, ITGAX, ITGB2, ITGB5, JAM3, JCHAIN, KEAP1, KEL, KIF2A, KIT, KLHL35, KLHL42, KRT1, KRT14, KRT16, KRT18, KRT3, KRT5, KRT7, L3HYPDH, LAMP1, LANCL2, LBR, LCT, LHPP, LILRB2, LITAF, LMAN2L, LMNB1, LPCAT2, LPIN2, LRRC20, LRRC57, LRRC59, LRRC8D, LRRFIP2, LRTM3, LSP1, LSS, LTA4H, LY6G6F, LYPLA1, LYPLAL1, LYZ, LZIC, M6PR, MAN1A1, MAP2K3, MARF1, MCEMP1, MCTS1, MCU, ME2, MELK, MFSD1, MGLL, MGST3, MINDY1, MME, MOB3C, MOCS1, MPC1, MPIG6B, MPL, MPZ, MRI1, MRPL45, MST1, MT-CO1, MT-ND1, MT-ND4, MYH13, MYO1G, NAE1, NAPRT, NAXE, NCKAP1L, NDRG1, NDUFA2, NDUFB9, NEDD8, NHLRC2, NIT1, NKIRAS2, NLRC4, NLRX1, NMI, NMNAT3, NOS1, NPC2, NPL, NRAS, NRBP1, NT5DC3, NUDT5, NUP210, OIT3, OLFM1, OLFM4, OLFML1, OPA3, OR52N1, OR7G3, ORC5, P2RY13, PADI2, PARP4, PARVA, PCSK9, PCYOX1L, PDE12, PDK1, PEF1, PEX11B, PGK2, PGLS, PGP, PIGN, PIGS, PIK3CB, PIWIL2, PLBD1, PLEKHA6, PLIN2, PLXNA4, PNMA1, POF1B, POLDIP2, PPCS, PPM1F, PPME1, PPP1CB, PPP6C, PRAM1, PRAMEF22, PRDX5, PRG2, PROZ, PRPS1, PRPS2, PRPSAP1, PSMA6, PSMB2, PSMB3, PSMB5, PSMB8, PSMB9, PSMD3, PSMD4, PSMD5, PSMD6, PSMD8, PSMF1, PSMG1, PSMG2, PTGS2, PYCARD, PYCR3, QDPR, QNG1, QPCT, RAB11FIP3, RAB23, RAB27A, RAB37, RAB3D, RAB8A, RAB8B, RAD23A, RALA, RALB, RALY, RANGAP1, RAP2B, REEP5, RETN, REXO2, RFESD, RFK, RFLNB, RFTN1, RGS10, RGS18, RGS19, RHOA, RHOF, RNASE3, RNASEL, RNASET2, RNF123, RNF213, RPIA, RPS23, RPS24, RPS25, RPS5, RRM1, RTN2, S100A6, S100A9, SAA4, SACM1L, SCAMP2, SCP2, SCRN1, SDCBP, SEC22B, SEC24C, SELP, SEPTIN6, SERPINA11, SERPINA12, SERPINA2, SERPINB2, SERPINB3, SERPINB6, SERPINB9, SGTA, SLC14A1, SLC16A2, SLC16A3, SLC25A15, SLC25A3, SLC25A4, SLC25A46, SLC25A6, SLC2A3, SLC35A4, SLC44A2, SLC75A1, SLC9A1, SLFN14, SNX13, SNX17, SNX3, SOCS2, SORD, SOWAHC, SP100, SPCS2, SPRYD4, SRC, SRP14, SRSF7, SRXN1, SSPN, SSRP1, ST3GAL6, STK24, STX18, STX8, SUCLG1, SUGT1, SYT13, SYTL4, TARS1, TAT, TBC1D15, TBCEL, TBXAS1, TC2N, TESC, TFAM, TGOLN2, THEMIS2, TKFC, TKTL2, TM6SF1, TMA7, TMCO1, TMED5, TMEM205, TMEM214, TMEM40, TMEM47, TMEM63B, TMEM70, TMOD3, TMSB4X, TMX1, TNNI3K, TOP3A, TOR4A, TP53I3, TPP2, TPT1, TREML1, TRIM21, TRMT61B, TSC22D4, TSKU, TSNAX, TSPAN14, TSPAN9, TSTD1, TTC1, TUBA1C, TUBA4B, TUBB3, TUFM, TXNDC12, TXNDC17, TXNRD1, TYMP, UAP1L1, UBA7, UBE2D3, UBE2I, UBE2J1, UBE2K, UBE2M, UBE2V1, UBE2V2, UBE3C, UFC1, UFM1, UNC5B, UQCRFS1, VAMP7, VAMP8, VDAC3, VPS4B, VSIR, WASF2, WBP2, WDFY1, WDR11, WDR44, WFDC3, WIPI2, XK, XPNPEP1, YWHAB, YWHAE, YWHAG, YWHAH, YWHAQ, ZC3HAV1L, ZFAT, ZNF184, ZNHIT6, ZYX
Column: ao3c07098_si_004.xlsx-10_Figure_4a_Venndiagram_areas-Only_hRC

Paper: PMC10993322 (part 1 of 2)
